Source: Rummagene, which extracts columns of genes from supplementary tables. Genes are given as human symbols even where the study used another organism, and not in the table's order.

Genes (937): SLC25A5, RAP1B, TRIM25, GMPPB, SNRPD3, APRT, SOD2, ATIC, UGDH, PTER, VTN, YARS1, CHCHD3, CLU, MGAT1, VPS35, LIN7C, MARCKS, IFI35, C3, MVP, FKBP3, FH, SNX6, HSP90AB1, GMFB, CSRP1, LCMT1, BZW1, NAE1, PDZK1IP1, PDLIM5, PDCD6, PEA15, DGKA, NIBAN2, SLIT3, NDRG2, UBE2K, VPS37C, MSN, GNB1, FASN, AIP, HSPA1A, SCP2, COASY, VAMP8, REXO2, EIF3I, TPD52, FOLH1, CDK6, MPST, LZTFL1, UBA5, NUDT1, AARS1, ACTG1, PRKAA1, CHID1, DUSP23, SND1, APOA1, CYB561, PDCD4, DIABLO, GRHPR, RPLP2, XPO1, NCK2, NIT1, ATRN, GLUD1, LPO, SYNCRIP, TXNL1, BLVRA, RPL11, NECAP2, PFDN6, GLA, SPTBN1, LGALS8, PLEKHA1, UBA7, CALML3, NME2, RPS10, NHERF1, FABP5, LYN, TYMP, RARS1, STOM, TTC3, RAB5A, VCL, HARS1, MUC5AC, HSP90AA1, NANS, DPP4, PSMB10, SERBP1, FDPS, NAGK, DECR1, ERP44, SERPINI1, PSAP, NUCKS1, RANBP1, NUDT5, NT5C, MMP10, DNAJB11, FUBP1, LAMP1, RDX, B3GAT3, MPO, TF, DBI, PIP, PRH2, S100P, FKBP1A, TMEM109, PRKAR2A, OPLAH, MAPK3, LRP4, MDH2, MYCBP, MFGE8, FBLN1, CRYAB, PTPN11, SF3B3, SCPEP1, G6PD, SNX1, ADH7, ARHGEF16, CSDE1, TRIM16, ANXA9, SWAP70, APOH, DDX52, S100A10, TMPO, GSTA2, SRSF1, FBP1, PDIA3, BDH2, MPI, IL18, H2AZ2, GAS6, CYFIP1, TPM4, GSS, ACO1, GRN, ETHE1, RAB2A, PSAT1, NAPG, CDC37, PYGL, SORD, PARK7, DCTN2, LGALS3, EHD4, SLC34A2, PGD, APEH, HLA-G, SH3GL3, MRI1, MYO5B, WBP2, USP14, RPL35, SERPINB1, TBCA, SCGB2A1, YBX1, UBE2L3, TIMP1, SNAP29, NAP1L4, SH3GLB2, PITPNB, SPRR2A, IDH1, UBE2V1, YWHAH, CLIC1, KARS1, RPS13, RAB25, RCN1, NPEPPS, ANXA2, SUMF2, PAFAH1B1, RPN1, LYPLA1, ALDOC, A2M, TUBA4A, FUCA2, NUTF2, PAX7, GPX1, ME1, STARD10, SPR, GNG12, COPS8, H1-10, H1-2, DPP3, TNFSF13, PITPNA, CUL3, TOLLIP, FN1, GOLM1, GART, C1GALT1C1, GALE, PNPO, SH3BGRL, SH3GL1, AHCYL1, DCTN3, GPHN, PLXNB2, APOC3, CTSG, CDKN2C, GPD1L, CHI3L2, GLG1, ASRGL1, RAD23A, SDC1, PABPC1, TXNDC5, ITIH3, TXNRD1, SH3GLB1, DDI2, ADH1C, PAFAH1B3, PYCARD, RRM2B, NAPA, ICAM1, TGM2, CRNN, SORT1, DMBT1, APCS, NENF, HUWE1, XDH, APOA4, CAPZB, TJP2, PHB2, GC, FGB, TWF1, ABI1, LGALS9, TBCD, RAB27A, GFUS, CFH, BPNT1, CEACAM7, GALK1, TBCB, AMBP, PPP3CA, PEBP1, LCP1, GOT1, TALDO1, WFDC2, HRG, CTNNB1, COX7A2, STAT3, P4HB, PFDN2, DSC2, ANXA11, FAM3C, UAP1, F11R, RPS14, NAMPT, ENSA, LMO7, CAT, PGM2, SPARCL1, EPB41L1, AGL, KHSRP, CASP14, TNFSF10, ADH5, NARS1, IGLL5, TCN1, SFRP1, ENO1, TUT1, GALT, SEC24C, CRIP2, CYCS, STX7, SRI, HSPA1B, DNAJC3, TMA7, PSMD1, PTGR1, SFPQ, TACSTD2, ATP1A1, PRKCSH, GSDMB, TBCC, GDI1, EEF1B2, F2, ACP1, CSTB, RAP1GAP, SPINT1, ACTR1A, NEU1, MAPRE1, CENPE, DSG2, LDHB, AHNAK, PSMA2, PRR4, SKP1, CLTA, HEBP2, SCARB2, MDH1, LSM3, PDCD10, WDR1, IL1RN, PRSS8, TLN1, GSTZ1, TFF1, CBX3, HSPA4, ANXA1, PPIB, CLIC6, HINT1, AQP5, ALDH1L1, ADSS2, LASP1, ESD, PODXL, LRRC59, HSPE1, AMY1C, EML2, SUMO2, CHMP1B, ASAH1, PYGB, MTHFD1, EEF1D, AK3, HADHB, RHOA, ITGB1, RAB11A, EFEMP1, BCAS1, INPP1, CCS, TUBA1B, MX1, ITIH4, RPL12, UGP2, CTNNA1, SERPING1, DARS1, F12, LANCL1, CCDC6, CPPED1, STAT1, MANBA, TPPP3, CLEC3B, LUM, LMAN1, COX5B, DERA, GMPPA, DPM3, TSN, PGK1, SHPK, USP5, KNG1, TPK1, VDAC1, PTGES, ETF1, CAPN1, PDCD5, WARS1, KIF21A, ILF3, MACROH2A1, CRYM, OSBP, UBA6, MAN1A1, DAG1, CES1, VCP, HLA-B, CLTC, EHD3, DKK4, HSD17B4, ITGA2, C8G, TARS1, RAC1, UBE2V2, EIF4A1, DPYD, STX3, NXN, LYZ, VARS1, ARF3, CTTN, HEBP1, UQCRC2, MYL6, SDF4, CPNE3, EIF3B, GLOD4, AFM, AHSG, DSTN, PON1, AIFM1, SHMT1, CAPN2, GALNT7, HEXA, SEC31A, LMAN2, TPP1, MYH14, NQO2, GSPT1, HEXB, SYPL1, ACO2, APEX1, PAK2, MOCS2, XPNPEP1, DDX1, PMM2, OSTF1, TES, CARHSP1, BCAP31, UFM1, PANK4, ARF6, CLN5, SSB, FLII, EIF4B, HPX, PLP2, NOL3, PPL, YBX3, GMDS, AK2, SCAMP2, RAD23B, LAP3, TAF15, PTMS, BSG, TRIM29, GMPR2, DYNC1H1, GCNT3, TAGLN2, DSP, GLTP, YWHAE, SEC22B, GDI2, S100A11, VAV1, OGFR, DDB1, DDT, SUB1, PCYT2, ARFIP1, CTSF, ACY1, HSPA8, PSCA, GLRX3, RCN2, YWHAQ, CRYZ, VAT1, CPNE1, ETFA, TPT1, LTF, NPC2, GBE1, PI3, FGG, HP, KLKB1, ALAD, VBP1, MAT2B, ISOC1, NPM1, PSMB2, POR, NME1, MMP9, HADHA, BAX, ALDH3A2, RPS12, CDH1, MOGS, SLPI, AGR2, C9, NPEPL1, RAB1A, LHPP, C1orf116, RAB9A, PSMA1, SPRR1B, PSME2, QSOX1, EMC2, IGFALS, DENR, H1-0, MB, OTUB1, RPL5, DYNC1I2, CNDP2, TTR, YWHAZ, RBP4, CRK, FGA, NAP1L1, GLUL, PRKAG1, RNH1, SH2D4A, HPRT1, ADK, YWHAB, HBB, NUDC, PFKM, F5, CAST, ALCAM, ALB, SPTBN2, CLTB, ABHD14B, SIL1, VPS36, CLINT1, SSBP1, PFKP, B2M, ZYX, FKBP4, ADPRS, BID, GIPC1, BTD, ST13, AZGP1, HDDC2, DDX17, MINPP1, VIM, PROM1, TJP1, PSMD11, EIF2S3, XRCC6, PIGR, ARPC5, CFL1, HSPG2, PREP, ANPEP, LMNB2, A1BG, EIF2S1, MELTF, GANAB, PTPRF, SCRN1, UBC, GAPDH, NUCB1, RABEP2, SERPINA1, SCIN, SELENBP1, ABHD14A, MAP2K2, NEBL, GPX3, PGM3, SLC12A2, HSPB1, PRPS2, STRAP, CALML5, UMPS, NSF, PPM1A, ATP1B1, TAX1BP3, FLG, CASP3, MYH9, APOE, OXSR1, CMPK1, USO1, AKR7A2, DNAJB1, EEF1A1, LYPLA2, FAU, VPS37B, VWA5A, PSMD14, NME3, OLA1, GYG1, AP1B1, TXNDC17, SULT1A3, TNFAIP2, PDIA4, PHB1, TMED10, SQOR, SHTN1, PA2G4, DNAJB2, HDGF, PDXK, SMPDL3B, FHIT, CHMP2A, NUCB2, PAFAH1B2, PDAP1, PNP, HAGH, QDPR, NUCLEOLIN, SLITRK2, LCN1, PRMT5, RAB27B, HNRNPH1, PFKL, PHGDH, BLVRB, PGM1, FNTA, IQGAP1, HK1, ST3GAL1, CTSZ, PLPBP, PTGES3, LRRC47, GGCT, ARCN1, PLIN3, TRAPPC3, PTBP1, EEF2, ITIH1, TCP1, LDHA, HBA2, CEACAM5, SPTAN1, STIP1, STXBP2, SCEL, ANGPTL1, ENOPH1, PLAA, AZU1, SCGB1D1, H1-5, PTPN6, PCBD1, APOA2, ILF2, UBE2N, PFAS, PPA1, FAM3B, LSP1, CNN2, PLA2G2A, GOT2, TMED9, SET, LMNB1, HTRA1, UCHL3, PGLS, SFN, GSN, FLNB, PACSIN2, EIF5A, NSFL1C, RRBP1, TPM1, PEPD, NIT2, APOB, ELANE, GALNT5, TKFC, LRRFIP1, SNX2, PFN2, VPS4B, IDE, RASAL1, UBE2M, DLD, DRG1, IMPA1, VPS28, STAU1, IVL, AMY1A, UBA1, PPIC, AK1, PLS1, PKM, HYOU1, ASL, NACA, AKR1A1, CAPZA2, SOD1, CUTA, TPD52L2, UBA3, CYRIB, EIF3K, VPS25, ARL3, GM2A, CYB5R2, ASMTL, PTGFRN, PRDX1, DPP7, TFG, ARHGAP1, FUCA1, RABGGTA, MYOF, PFN1, SAR1A, ADGRG6, GRB2, SPRR3, LTA4H, PSMC5, TOMM34, CP, AP1M2, TSNAX, APOD, GNAI2, RPL4, EVPL, GNAS, TKT, ALDH3A1, PRSS1, STK3, CRABP2, AAMP, TGFBI, JUP, PDXDC1, AGT, SNRPD2, SDC4, RBBP9, LSR, CNPY2, EZR, HNRNPL, ZNF185, BBOX1, TMOD3, MYO6, SLK, RNPEP, DDX19A, SYNGR2, H6PD, AP1S1, SSH3, C4B, RACK1, GFPT1, DIAPH1, PLEC, LGMN, STK39, PLG, RUVBL2, EWSR1, CBR1, DNM2, DBNL, TOM1, LCN2, LACRT, CFI, PAM, PRPSAP2, FAF1, UGGT1, NAA38, ATP6V1G1, ARHGDIA, TGOLN2, MSLN, SPRR1A, GNPDA1, SLC25A3, TFF3, GPI, ARHGDIB, KIAA0319L, RARRES1, SDHA, ACTN4, SOD3, MIF, TP53I3, ARF4, STMN3, CARS1, LMNA, ACYP2, NEDD8, MTAP, TJP3, TXN, PAICS, NDRG1, RABGGTB, TRIP10, ALPL, ARG1, PSME1, HSP90B1, CNBP, PSMB3, KIF5B, MAT2A, NAXD, RNASE4, DNPEP, GPS1
Column: 12886_2020_1626_MOESM2_ESM.xlsx-Healthy_control-S2_Table_Tear_proteome_of_healthy_control_subjects
Caption: were identified in the HSV-1 epithelial keratitis patients (S1 Table) and healthy control subjects (S**2**)  Additional file 2: Table S2. Tear proteome of healthy control subjects

Genes (325): CTSD, TIMP2, ANXA3, GLO1, PCBP2, ANXA4, PLOD2, CORO1A, LGALS7B, ACLY, PCBP1, TSHZ1, VEGFA, CAMP, RPSA, MUC12, EIF4E, ANXA5, DRG2, DUT, MAPK1, IGFBP7, CAMK2D, PSMA3, EXT1, NCAM1, SORBS1, DCTN1, CD81, CST6, MYL12A, RPS3, ARPC1B, EPRS1, PCNT, ST3GAL4, PLS3, PLCD1, ASPH, PTPA, DPYSL3, SERPINF1, PSMD2, HMGN1, CAPZA1, C1S, COMT, EIF1, EIF4G1, TACC2, CD14, TLR2, PRKCD, CDC42, MELTF, FKBP2, AP2A1, RPL10A, SUCLG1, LAMTOR5, PCOLCE, HMGA1, PPP2R1A, GSTM1, CD5L, CST1, EGF, ALDOA, ALDH1A3, JCHAIN, RPS5, ARID4A, FOLR1, TUBB4B, S100A6, HDLBP, PRTN3, PCMT1, FUT6, CASP6, LRBA, XRCC5, RYR2, ITIH2, PCDHGC3, RNF112, TNNI3, ATP6V1B2, GLRX, MGAT2, PTTG1IP, SCGB2A2, ACAT2, CCT7, AHCY, SULT1A3, BFSP1, FAM13A, RBP1, AHSA1, RAD21, SGCB, RNASET2, CNPY3, PCNA, SERPINF2, LTBP3, PSMC1, PFDN5, TNXB, LOC102724197, ST3GAL6, ARSA, SERPINB3, ATP6V1C1, RPS4X, CALU, POLR1C, CTSB, SERPINA3, DNAJA2, CST3, ARID1A, B4GALT1, PRKACA, S100A4, SNAP91, TSC22D1, PRDX6, IMPDH2, HSPD1, LPP, C1QC, CTSV, RPLP0, GCHFR, ITPA, EIF3G, POLR2I, ELOB, CIB1, ANG, PKM, ABCF1, BAG1, PURA, GAS1, SERPINB6, CDC5L, CAPS, B3GNT3, IFI16, CKMT1B, RAB11B, MSRA, GNB2, CRKL, SERPIND1, TSG101, MATR3, COL6A1, ACADVL, BCAR1, THOP1, COPB2, CSTA, VPS26A, EEF1G, SRP14, PPIA, PPP2R2A, GSTP1, EIF5, PFDN4, PSMD4, GUK1, NUBP1, HDAC4, PRDX2, CCT6A, SEC13, IDS, KCND2, PSMC2, EPCAM, SNCG, TOR1A, RPE, ACAA1, ACTR1B, HIBADH, B4GALT4, ADIRF, ELANE, RARRES2, CAP1, EPB41, TCN2, ALDH7A1, CPD, SELENOF, ACTG2, CTSS, PTPRB, EIF3C, S100A7, RPL23, PPP1R7, IDH2, CALR, ATP6AP2, C4BPA, HNRNPC, IL12B, UPF1, EIF3J, ADRM1, TAF10, PLTP, RIPK1, CASP10, FABP4, ADD3, COPA, BTF3, RAB5C, DNPH1, AP2A2, EIF4H, TPI1, SMARCE1, ARF5, MMP14, ASS1, TPM3, EIF6, PSMC3, SERPINA7, RAB7A, ATP6V1A, NAGLU, OS9, EIF3D, ADGRG1, SMPDL3A, CAPG, VASP, PFDN1, SUCLG2, SERPINB5, C4A, COPB1, GALNT2, C5, RAN, SNX3, SPAG9, POLQ, PABPC3, C8A, RSU1, IL1A, BAG3, THBS1, SAA2, SERPINC1, S100A8, BRAF, UBE2D3, PDLIM1, CCT3, MYRF, CA8, IL6, MUC1, PSMD12, EIF3E, S100A9, FBLN5, HNRNPF, NMT2, PPP1R11, ATOX1, ECM1, ERP29, MYH8, CTPS1, PRMT1, HSBP1, ARPC2, DNAJB9, EIF5B, AKR1C1, IGFBP3, UROD, DEFB4A, CAPNS1, GSR, CPQ, IFIT1, POLR2H, PRDX3, CCT8, NUDT2, TTC1, BASP1, PSMD13, CBR3, ACAT1, LFNG, BAP1, HSPA5, SCGB1D2, ATP6V1E1, ALDH1A1, PAPSS1, CASP4, HNRNPM, PPP2CA, HLA-C, COX6B1, S100A13, PLOD1, ALDH9A1, SERPINB13
Column: 12886_2020_1626_MOESM3_ESM.xlsx-Unique_proteins-S3_Table_The_326_unique_proteins_of_HSV-1_epithelial_keratitis_patients
Caption: We investigated the protein composition of tears from HSV-1 epithelial keratitis patients (n = **3**)  Additional file 3: Table S3. The 326 unique proteins of HSV-1 epithelial keratitis patients

Genes (798): GPX1, HARS1, RPL4, ARF4, GLRX, HPRT1, NARS1, FNTA, MSRA, PSMD4, SORBS1, PHB1, VPS26A, ANG, SUCLG2, PCYT2, ITIH1, GDI2, YARS1, SLC12A2, PCBP2, NPC2, TUBB4B, PSMA3, CPQ, GAPDH, ALDH9A1, TXNRD1, RARS1, NAGLU, ACO1, TNXB, S100A7, EPB41L1, GCHFR, GSPT1, ADH7, TUBA4A, SERPIND1, ARHGDIA, KARS1, F12, S100A8, CASP3, LAMTOR5, ARF6, CAPG, MGAT2, RPLP2, SMPDL3A, ATP6V1B2, ERP29, BAG3, SELENBP1, BFSP1, POLQ, DSG2, PKM, CRYZ, TACSTD2, CLU, PDLIM1, CRIP2, TFF1, CAPNS1, ACTR1A, LGALS3, TTC1, UAP1, NME1, CAT, FBLN1, C4BPA, CASP6, PRDX1, ALCAM, ACO2, GC, P4HB, AP1B1, C1S, PAM, GLG1, DPP3, RNASET2, ALDH3A1, TBCD, ACYP2, CAP1, S100A6, SULT1A3, EVPL, EZR, CRK, AZGP1, BTD, ATRN, ACAT2, SCGB1D2, MYL12A, RAB5C, STAU1, ARHGAP1, PAFAH1B3, SPRR2A, IVL, LCN1, CAMK2D, SUCLG1, DNAJB9, NACA, EIF4H, EIF4E, LOC102724197, PURA, SERPINB13, MATR3, EEF1B2, TNFSF10, GUK1, SLK, CBR3, PGM1, PSMC2, SCGB2A2, IFI16, UBE2L3, AARS1, ARHGDIB, LTF, IL6, TPI1, NCAM1, EIF5, ANXA1, ADGRG1, PDIA4, RPLP0, ADIRF, MDH2, GLRX3, HSP90AB1, TSHZ1, SET, IFIT1, F5, MPO, GNPDA1, BRAF, PLOD1, CRYAB, WDR1, COPB1, LCN2, TTR, PA2G4, IDH1, CPNE1, MUC12, ADH1C, CHI3L2, C8A, PSMC3, PDXK, ITPA, S100A4, RARRES2, SPARCL1, TOR1A, TUBA1B, SPAG9, TBCC, RPL10A, SRP14, PRPS2, GAS1, THBS1, TXNL1, ALAD, CTSZ, GALK1, SERPINB5, PSMD13, ARL3, MACROH2A1, XRCC6, ALDOA, AHCYL1, PCBP1, DARS1, PCNA, SERPINI1, AP1S1, PLG, TNNI3, GLUL, HEXB, ALDH1A1, FOLR1, PPL, IL1A, ARF5, PROM1, MIF, WARS1, PEBP1, C5, AKR1A1, SERPINF1, PFN2, PEA15, ATIC, DNAJB1, PSMA1, PPP2CA, NEBL, CTNNA1, VIM, MTAP, NUCB2, USP5, YWHAQ, PRDX2, CCDC6, TGFBI, PFDN5, MYH8, BAG1, SGCB, CAPN1, TALDO1, CCT6A, EPB41, UBA7, HSPA5, COMT, PPP1R11, AMY1A, TBCA, TP53I3, ACLY, STAT1, DDX1, FAM3C, IL1RN, ST13, LRBA, TIMP1, AK2, PAK2, RNPEP, AGL, HRG, TIMP2, A1BG, PAFAH1B1, ST3GAL4, ENSA, EIF4A1, NUCB1, CORO1A, SCGB2A1, NAP1L1, ME1, PYGB, MSN, TPM3, SNX2, TWF1, GSTA2, UBE2K, SNX3, LMO7, RSU1, SCGB1D1, YWHAZ, ATP6V1C1, HSPA4, RAD23A, CST1, PPIB, EPRS1, XRCC5, CDC42, ADSS2, ANXA5, FBLN5, LMAN2, ZNF185, ST3GAL6, NUDT2, S100A13, NEU1, PCMT1, TCN2, MMP9, CKMT1B, APRT, S100P, PDIA3, OSBP, TRIM16, AKR7A2, RPS3, UBE2V1, PSME2, XDH, EIF3B, SEC13, GART, DUT, EEF1G, CDC37, TSC22D1, POLR2H, APOH, MAT2A, ARPC2, SAA2, DEFB4A, EIF2S1, DMBT1, NOL3, CRKL, ELOB, PSME1, HADHA, PLS3, RRBP1, C4A, HMGA1, FGA, UROD, PPP1R7, SPTBN2, QSOX1, CSTA, AHSA1, HIBADH, SERPING1, IL12B, APOA1, MPST, HSPA8, MTHFD1, ECM1, AP2A2, HSPB1, GSTP1, CAPZA2, FAM13A, PFDN2, XPNPEP1, GNAI2, MYH9, EIF3J, CCT7, C3, RPS5, RAD21, FN1, CAPN2, TARS1, ATP6V1A, PTTG1IP, ATP1A1, CD5L, ANXA4, IDH2, UBC, ENO1, DRG1, RNASE4, HNRNPC, LDHB, SMARCE1, MVP, THOP1, BLVRB, TCP1, BAP1, RCN1, F2, ADRM1, CTSB, UCHL3, PSMD12, NEDD8, CASP4, FUCA1, APOD, COX6B1, INPP1, PCDHGC3, HSPG2, ASPH, PFAS, CTSF, GPI, TACC2, CTPS1, PRDX6, ZYX, JCHAIN, MAPK3, ARCN1, PTGES3, AFM, CNPY3, CRABP2, VTN, MUC5AC, SELENOF, MINPP1, PRKCD, APEH, DENR, CRYM, CTSS, HDLBP, VAT1, PPP2R1A, ACP1, SPTBN1, LUM, HNRNPF, CTTN, EIF6, SEC22B, EIF3E, SH3GL1, CLINT1, IMPDH2, SORT1, CDH1, CCT3, CNN2, PLTP, SRI, APOE, PGD, VWA5A, PCOLCE, BID, ALDH1A3, GLA, TMPO, MFGE8, GSTM1, RPL23, NAP1L4, EEF2, MYRF, FBP1, PDLIM5, LYZ, OXSR1, SNAP91, NME2, CALR, POLR1C, GMDS, ITIH4, NUDC, PLOD2, CLN5, ALDH1L1, UMPS, DNM2, H1-2, PFKM, ADD3, HUWE1, DCTN1, USP14, PGM3, AMBP, S100A11, PPP2R2A, FABP4, PFKP, FASN, SFRP1, STARD10, PTPA, VARS1, AZU1, PTPRB, FUCA2, ACTN4, ARSA, APEX1, SCRN1, CST3, CNBP, CIB1, SERPINC1, CTSV, UBA1, GOT1, CCT8, CAPZB, CD14, CAMP, ANPEP, PIP, DPYSL3, DCTN2, GFPT1, HPX, RBP1, IGFBP3, LDHA, ALB, HTRA1, AHSG, EIF3D, FH, BPNT1, AIFM1, CD81, PRDX3, PRMT1, UBE2N, SERPINB3, LGMN, DNPH1, TSNAX, YWHAH, PABPC3, CASP10, ACTR1B, PSMD11, RPS4X, ESD, ANXA2, H1-5, PYGL, HLA-C, SNRPD2, S100A9, UBE2M, AKR1C1, EEF1D, VEGFA, TRIP10, PRKACA, PREP, PSMD2, UGP2, EIF3G, B3GNT3, CFI, ARPC1B, TGOLN2, GNB2, GSS, DNAJA2, LTA4H, EIF5B, CBR1, GFUS, NAMPT, DAG1, ASL, RBP4, MAPK1, FABP5, LMNA, MUC1, RAB1A, GALNT2, GRN, UBE2V2, SHMT1, ST3GAL1, SPTAN1, NHERF1, ITIH2, CAPS, RAD23B, ABI1, SOD1, GLO1, RAB11B, PDCD5, ETFA, POLR2I, APOC3, SERPINA3, CLTC, LPP, BLVRA, ACADVL, PPA1, LTBP3, GSTZ1, HK1, G6PD, GOT2, MSLN, EIF1, AP2A1, IDS, MX1, COL6A1, AGT, RAN, EEF1A1, SLC34A2, TAGLN2, IL18, SCEL, RUVBL2, ACAT1, HSPD1, BTF3, ANXA3, DLD, SNCG, SFN, ATP6AP2, RNF112, PIGR, HSP90B1, PLIN3, CALML3, PRTN3, ETF1, EWSR1, PRKCSH, ANXA11, TPM4, NMT2, DNAJC3, EIF3C, TCN1, VCL, KIF5B, CA8, KCND2, ALDH7A1, RIPK1, GRHPR, PRKAR2A, IMPA1, YWHAB, SERPINF2, PPIA, ACTG2, PLS1, IGFBP7, B4GALT1, VASP, B4GALT4, DRG2, TLR2, CFL1, BCAR1, ALDOC, COPB2, PEPD, SOD3, NAPA, STOM, CTSD, CFH, AK1, LFNG, ATOX1, FUT6, BZW1, CPD, CST6, HNRNPM, TXN, CAST, HDAC4, LMAN1, PFN1, DGKA, NAE1, MDH1, EGF, PSCA, MELTF, TJP1, APCS, HSP90AA1, TAF10, PSMC1, NUCLEOLIN, GALE, NUBP1, AP1M2, TKT, DSP, ARPC5, HP, ARID1A, MB, EPCAM, GSR, FLII, A2M, C8G, PCNT, SERPINA1, ABCF1, HLA-B, MYL6, IQGAP1, C9, PSMA2, CLIC1, PITPNA, RAB7A, NUTF2, PLCD1, H6PD, APOA2, PLAA, UBE2D3, CDC5L, AHCY, RAB11A, PGK1, APOA4, VCP, FGG, MMP14, PRMT5, GPX3, TSG101, ARID4A, TGM2, SSB, ASAH1, FKBP1A, ADH5, FKBP2, PAPSS1, ASS1, PFDN4, CSTB, SH3BGRL, LGALS7B, CAPZA1, PODXL, CALU, SORD, C1QC, ACAA1, PMM2, HSBP1, SLPI, EXT1, BASP1, BCAS1, JUP, UPF1, NPEPPS, ILF2, ELANE, PTBP1, RNH1, HMGN1, RPSA, RDX, LYPLA1, RAB2A, COPA, MPI, EIF4G1, RYR2, STIP1, LCP1, PAFAH1B2, TJP2, HYOU1, CLTB, RBBP9, FDPS, SERPINB6, APOB, NSF, FLNB, RARRES1, ATP6V1E1, PLEC, PFDN1, BAX, SERPINA7, OS9, TYMP, SPRR3, ARF3, RPE
Column: 12886_2020_1626_MOESM1_ESM.xlsx-HSV-1_keratitis-S1_Table_Tear_proteome_of_HSV-1_epithelial_keratitis_patients
Caption: We investigated the protein composition of tears from HSV-**1**  Additional file 1: Table S1. Tear proteome of HSV-1 epithelial keratitis patients

Paper: PMC7461310
